Paper: PMC9992393
Gene lists read by software from the paper's tables and supplementary files (Rummagene). Names were converted to human gene symbols, whatever the organism studied; row order is not kept.

Column: 41419_2023_5686_MOESM2_ESM.docx-0-Gene
Caption: PCR products is 551 bp in TG, while no electrophoretic band represents WT (Fig, **S1**)  Supplemental Material
Genes (6): WFDC12, IL37, IL6, ALOX15, IL17A, ALOX12
